Paper: PMC6580683
Source: Rummagene, which extracts columns of genes from supplementary tables. Genes are given as human symbols even where the study used another organism, and not in the table's order.

Column: rccm.201712-2410OC_supplementary_table_3_human_sc_de.xlsx-Macrophages-gene; rccm.201712-2410OC_reyfman_supplementary_table_3.xlsx-Macrophages-gene
Caption: Author disclosures
Genes (288): STXBP2, DDX24, IGSF6, PGK1, SNRPB2, SRSF2, RPS3, UBC, CD84, FYB1, TGFBI, VAMP5, AREG, CFL1, RALA, RSL24D1, ACTB, ARPC1B, ARL4A, NOP53, CD302, LDHB, RPL5, TLN1, SELENOP, RGS1, NUPR1, CREBRF, MNDA, SERPING1, LCP1, TMSB10, IGF2R, SYF2, SH3BGRL3, RPS4Y1, PEA15, GPX4, IL7R, APOC1, ZFP36L1, LST1, NHSL2, RAB31, TMEM176B, FLNA, IL1RN, CLEC4E, ATOX1, MT-ND6, NRP2, INHBA, SLPI, SLA, PDLIM1, CD52, WASF2, ARID5B, C1QB, EIF4A2, CD36, RPS27L, TXN, ADGRE5, PLAC8, APOE, GPNMB, SPARC, GSN, CPM, TMSB4X, KLF4, MS4A6A, LITAF, ITGAM, C12orf57, RPL7, DPYSL2, EMP1, GLDN, GBP1, CHIT1, NAPSA, PPT1, P4HB, RPL13, TREM1, SLC16A10, ACTG1, RPS20, LSP1, CXCL2, SFTPA1, RWDD1, ADAM17, TTYH3, FHL1, FUCA1, NACA, CLTC, SMIM3, ATP13A3, RASGEF1B, DNAJB1, ITGB2, ATP6V1B2, HOPX, MGST3, PAG1, ITGAX, UCP2, RND3, CCL18, PHLDA3, ACP2, MAFB, ANP32B, COXFA4L3, GLIPR1, CIRBP, EIF3E, ARHGDIB, LILRB4, S100A4, LAP3, SNX10, CD9, CYBB, FPR3, CCL2, NR1H3, EVL, CHI3L1, TYMP, EVI2B, SAMHD1, NPC2, HCK, CTSL, SCGB3A1, CD4, DEFB1, CD48, MT-ND3, MLPH, SFTA2, SDC2, PSAP, AKR1C3, MT-CO3, AKR1C2, CALM3, LYAR, PLIN2, VMP1, PPIC, FCGR3A, S100A9, CSF1R, LGMN, UBXN1, CITED2, PDIA4, RPL23, RPL26, HSPA1B, OLR1, BCAT1, HLA-DRB5, CYFIP1, FCGR2A, MT-ATP8, PLAAT3, CYB5A, MT-ATP6, ABHD2, TGM2, HLA-DQA2, RPL36AL, PRDX6, AGRP, FCGR2B, ACOT7, N4BP2L2, LHFPL2, RPL14, SFTPA2, SLC25A6, WARS1, GCHFR, UBB, ATF4, FXYD5, CRIP1, CMTM6, EIF1B, ATF3, RSL1D1, EVI2A, LDHA, TPM4, HSPA1A, CALR, TPM3, CXCL3, POLR1D, SDS, QSOX1, LASP1, TIMP1, MDM2, CCL20, A2M, MFGE8, C6orf62, RNASE1, FOS, LIPA, JUN, TNFSF13B, SLC1A3, CD44, MT1X, MT1E, BCL2A1, CTSZ, NAP1L1, HCST, CXCL8, CDC42, GM2A, FGL2, FABP3, MARCKS, CCL4, TKT, EIF1, HIF1A, HLA-A, SFTPB, SRSF5, CMTM3, RAB11FIP1, WWTR1, RPL21, HLA-DQB1, STAT1, FN1, TAF1D, CXCR4, CES1, CAP1, EREG, HMGN1, PPP1R15A, ABCA1, NPM1, SGK1, AIMP1, PLA2G7, SRGN, CD14, BASP1, VSIG4, FABP4, SOD2, RPS26, SLC34A2, MS4A4A, ITGB1, RPL7A, HPGD, TPP1, SNTB1, PLEK, TUBA1B, KLF6, SFTPC, TREM2, ANXA2, CTSB, S100A8, KIAA0930, CD163, IGBP1, COTL1, SPP1, FKBP1A

Column: rccm.201712-2410OC_supplementary_table_3_human_sc_de.xlsx-AT2_Cells-gene; rccm.201712-2410OC_reyfman_supplementary_table_3.xlsx-AT2_Cells-gene
Caption: Author disclosures
Genes (489): NDUFB11, RPL9, CD68, TXNIP, SQSTM1, HMGCR, CYBA, ITGB6, HSPD1, CXCL8, ZFP36, RPLP1, KGD4, NPM1, ITPKC, SDCBP, TSPAN14, ARRDC3, TM7SF2, EBP, APOE, RPL29, RPL32, COX5A, TKT, HMGN2, SPRY4, PEBP4, IL6ST, PLPP3, ACSL4, RPS4Y1, EIF3F, CDC50A, SCGB3A2, ALKBH7, SFTPA1, RAC1, IFI27L2, KRT19, IL20RA, SLC25A3, C3, PCBP1, VIM, EMP1, NRIP1, CLIC3, NHSL2, RPL23, TPM3, MRC2, CYP1B1, FOSL2, NOP53, CD44, AQP4, EIF3L, TMSB10, ACTR2, LY6E, TSPAN3, SEC11A, PLAAT4, IFITM2, MT-CO2, ABHD2, FCER1G, SLC25A6, TUBA1B, RPS13, SDC1, ACAT2, DHCR24, ODC1, RPL7A, TMEM63B, MGST3, S100A6, MFSD2A, PGC, CD36, DDX5, RPL18A, NTN4, CDC42, CCNB1IP1, C1R, LGALS3BP, ERP29, MT1G, NBEAL1, LRRK2, KCNJ15, CYB5R3, MPST, MCL1, CLU, XBP1, BAZ1B, PLA2G1B, CD74, HMGA1, OSMR, MYLK, SCTR, RPL35A, EEF1D, PCDH9, LDHB, SLC39A8, PON2, MGST1, MT-ND4, TCIM, WNK1, ST3GAL1, DCBLD2, RPL10, EIF3D, MED13, LGALSL, NUDT16, C1S, HLA-E, RPS27A, C6orf62, BLVRB, IGFBP4, CD46, EIF1, MPZL2, CIRBP, RPL19, SLC25A5, COX6A1, MRPS25, TGM2, RPLP0, NCOA7, CCN1, RPL26, WSB1, JUN, KITLG, DDX21, CST3, PRDX1, MT-CO3, CCND2, GKN2, QSOX1, IDI1, CNIH4, MMP7, TCF7L1, MT-ND3, RPS6KA2, TBC1D24, FAM20A, CHI3L1, NEDD9, CTSS, HLA-A, LMNA, PLAAT3, CELF2, HLA-DRB1, RPLP2, LYZ, GJA1, CUTA, ECH1, RPS7, LAMP3, RPS4X, GRN, APLP2, RPS19, ICAM1, HLA-B, HTRA1, HIF1A, RPL24, RACK1, CTSD, PPA1, EIF3G, EEF1B2, HOPX, EPHX1, WIF1, RAB31, MACROD2, SERTAD1, LPCAT1, APOL6, JDP2, DHCR7, RPL8, RPL36A, HLA-DPA1, AHCYL2, SCGB1A1, HLA-DRA, COL8A1, TRAM1, TTN, DUOX1, UBXN1, RPL23A, ATP5MC2, MT1X, MVD, SLPI, C1QB, PIGR, FABP4, ADGRF5, EIF3K, RPS5, EIF4A2, MRPL34, SELENOW, HLA-DMA, RPL3, TNC, CSNK1D, RPS17, YBX3, SMDT1, NDNF, C4BPA, SOD2, MS4A7, HNRNPK, GAPDH, RPS12, RPS25, YWHAZ, CLDN4, FHDC1, DSTN, HLA-DQA1, AGTR2, INSIG1, CADM1, JAK1, DCXR, RHOB, RPL13A, IL1R1, TMEM245, RPS14, RPL10A, VWA1, DBI, SSR3, SELENOP, SERPINB1, YWHAB, SQLE, HP, FBP1, S100A10, FGA, CTSE, MT-CO1, RAB27A, RPL30, RPS6, BCL3, MPC1, CCL18, STX10, C11orf96, PGK1, MSN, ERG28, SLC46A2, FABP5, EEF2, SFPQ, ARHGDIB, RPN2, HMGCS1, GSN, ATP11A, MAT2A, TXN, B4GALT1, CTSH, COX7B, BTF3, SYNGR2, MT-CYB, IMPDH2, GPX4, RABAC1, NICOL1, UBA52, MALL, GRK3, RPS9, ALPL, RPL27, DDT, SFTPA2, MUC1, SH3BGRL3, TAPBP, MT-ND1, WFDC2, HMOX1, S100A14, RPS26, CCDC141, TMEM165, TPPP3, C1QA, RPS23, IGFBP7, MT-ND2, PLA2G10, MT-ATP8, TYROBP, DDX17, LGMN, CEBPD, BFAR, FAU, HLA-DOA, PSAP, RASGRF1, EPAS1, EIF4A1, B2M, CTSZ, NACA, SLC4A4, UQCRH, ATF4, SHMT2, PPP1R10, CRIP1, PTPRF, CITED2, RPL6, KRT7, HHIP, DUSP6, GNAS, COX4I1, SLC3A2, STEAP4, RPL27A, CAT, NCOA4, MT-ATP6, TOP1, SCGB3A1, RPS18, ALOX5AP, BEX2, MT2A, PKM, IFI27, RPL13, MLEC, AQP1, S100A11, CMTM6, COX7C, RPL7, GAREM1, VAPA, NUPR1, FDPS, TAGLN2, TOMM20, ZDHHC3, SERPINA1, TNFRSF1A, HES1, RPS3, B4GALT5, POLR1D, LRRC36, IER2, TMEM243, RPS10, RSL24D1, FN1, LAPTM5, FGG, JUND, LGALS1, SLC6A14, HLA-C, NAMPT, SGK1, SLC5A8, ACTN4, CD81, TNFRSF12A, AK1, RPL5, RPS16, LDHA, ID1, TMEM256, ATP2B4, DUSP16, OLR1, SRGN, EMP2, NDUFB9, RPL11, DNAJA1, ABCA3, TIMP3, FILIP1, ALDH3A2, THBS1, NFIC, RNASE1, PMM1, SOCS2, EIF4EBP1, COLEC12, EIF3H, H2AZ1, TRIB3, COX6C, FGF7, RPL15, CFL1, RPL18, FLRT3, ST6GAL1, DMBT1, FDFT1, TMSB4X, RPS15A, ESD, TGIF1, PEG10, RPS3A, SAT1, TMEM141, GDF15, EIF3E, RPS2, ZNF385B, HLA-DPB1, CLTC, ITGA2, TSC22D1, LCN2, RPL22, PSMA3, CTSB, CD24, ANKRD12, MMAB, PCYT2, CALR, RPSA, TSPAN13, RPS15, APOC1, TMEM97, REL, FADS1, CAV1, TACC2, FAM177A1, BNIP3, MICAL2, RPS8, MSLN, RPL28, TCEAL9, NR3C1, NNMT, SOD3, RPL4, SLC25A36, RPL14

Column: rccm.201712-2410OC_supplementary_table_3_human_sc_de.xlsx-Fibroblasts-gene; rccm.201712-2410OC_reyfman_supplementary_table_3.xlsx-Fibroblasts-gene
Caption: Author disclosures
Genes (637): C1orf54, KIAA1217, LY6E, HBEGF, CHD4, ARID5B, MIF, CXCL8, GFPT2, HLA-A, CD302, PRMT2, NAPSA, PRSS23, SVEP1, PRXL2A, ADAMTS8, CCBE1, CXCL14, PFN1, GKN2, BEX3, MT-ND5, LMCD1, DNAJA1, HMGCS1, DST, MARCKSL1, SSR3, INSR, FLNC, PLA2G1B, LMO3, FAT1, PPM1K, CXCL2, IGFBP2, NFKBIZ, MAN1A1, EMILIN1, MT1F, ENAH, ANGPTL4, CD200, CEBPD, ZFAND5, MYL6, ACSL1, SUN2, ACP5, LDHB, HNRNPA1, SELENOW, ITIH5, SIPA1L2, KRT8, PTP4A3, SDC2, COL1A1, TIMP1, MAP4K4, TMT1A, DHRS7, SEC11C, TSC22D1, LPCAT1, NGF, APP, RHOC, FDPS, SCGB3A2, EZR, KCNK6, PPP1R12B, SFTPA2, INMT, NEDD9, IGFBP6, GAPDH, GPC3, EMP3, BNC2, DNAJB1, JUNB, RPS26, C11orf96, C4BPA, PCBD1, PLOD2, CALD1, LOX, CLDN1, ALDH1A3, SLC3A2, C1orf21, PPP1R15A, MICAL2, MT-CO3, BANF1, MACROD2, CITED2, NUAK1, COX7A1, PPP1R12A, TPI1, CBX3, PTK2, DCBLD2, CA12, FGFR4, NABP1, SLC38A2, ADAMTSL2, MYH11, C1orf56, ALOX15B, ARHGAP29, MEDAG, LPL, CHPT1, CFLAR, GNG11, MCRIP1, TPM1, CEACAM6, TACC2, PRELP, DHCR24, CALM3, CETN2, RGS4, PCSK7, AGPAT2, PLPP3, FOLR1, PLAAT3, TPM2, CNN2, MT1M, CDH6, CD163, INSIG1, SBSPON, TREM1, UBB, PTPRM, SAA1, DDT, LGI4, PABPC1, KLF15, IGFBP3, MFAP2, PTMA, COL18A1, FADS1, VMP1, EMP1, CFH, UGCG, FIBIN, ANKRD28, IER2, ANGPTL1, AKAP13, PLEC, CEBPB, RAB31, CXCL6, ERG28, TKT, HOXA5, SORBS2, B2M, SMPDL3A, HAS1, LIPH, HSBP1, ETV1, PLAAT4, OGN, EIF1, ITLN1, SKP1, TM4SF1, SLC12A8, NDRG1, C16orf89, NFIL3, C1QB, SGK1, FTL, BASP1, CALM2, NICOL1, TCEAL4, MT1E, PEBP4, ECM2, LDHA, TIMP4, TAGLN, NEGR1, CYB5A, GLUL, BCAT1, NES, ITGA5, ALDH2, SYNM, COL12A1, VGLL3, H2AJ, EVI2B, SRSF6, SLPI, COL5A2, AGR3, PLXDC2, DSG2, PDPN, IGFBP4, MPST, PID1, FAM13C, CAT, NFATC2, BHLHE40, CLDN18, CNN1, PAPPA, DLC1, ARLN, PABPC4, CD248, OSBPL9, PEG10, ERRFI1, NENF, ITGA2, FHL2, RPSA, GSTP1, DBI, ALDH1A1, PLAC9, CLIC1, OAZ2, MT-ND4L, G0S2, MOB4, FGF2, FABP5, HIF3A, PDGFRA, CTSK, CTNNAL1, SPON2, PAPSS2, SVIL, CAVIN3, NPC2, APOD, FGF7, ACTA2, MSRB3, PTGIS, NNMT, IFITM3, RNF24, SERPINA1, ADCY3, C1R, LDB3, COL14A1, LGALS1, TSC22D3, NECTIN2, CSTA, FOS, SPRY2, YWHAZ, SFPQ, PTX3, CFD, USP53, KLK11, FMO2, ADARB1, CCN2, DSEL, CTSH, SFTA2, TGM2, HLA-B, SELENOM, CSPG4, C1QTNF1, PLEKHH2, DUSP1, RNASE1, MAP3K7CL, SLC44A1, TGFBI, MDK, EGFL6, JCHAIN, FBLN5, MAP1B, MT-CO2, SNCG, CREB5, RARRES1, TFPI2, S100A14, PIK3R1, CA3, HMGB1, HILPDA, COXFA4L2, IL32, SFN, IDI1, SCN7A, TIMP3, AK3, HK2, FTH1, MAOA, ANTXR1, PGAP1, FASN, NUPR1, PTPRS, GABPB1, MCAM, CD82, UGP2, SMDT1, RPLP0, FBXO32, PPIC, CYP4B1, TCIM, KTN1, HTRA1, NIBAN1, PKM, STEAP1, LHFPL2, CFL1, RGS3, KRT19, TMEM119, MKNK2, GUK1, CPE, GJA1, MYH9, NR4A2, ADAMTS4, ELN, MT2A, LRRK2, THY1, LMNA, MSMO1, BDKRB1, GLRX, RPS12, COX4I2, SYNPO2, RPS2, TXNRD1, S100A9, GPX4, NET1, KRT18, HNMT, SLIT2, PDLIM7, CTSC, RAB34, SPON1, RHOBTB2, MOB2, HPGD, A2M, SFTPB, MXRA5, COL3A1, SLC40A1, BLVRB, ITGA7, RAC1, LMOD1, SAT1, SERPINB2, AHR, MLPH, CTHRC1, ERP29, MAMDC2, NR4A1, SERP1, SFTPC, GLDN, LAMC1, AASS, IGF1, VEGFD, CAMK2N1, GPM6B, LDLR, MACF1, RGS2, CDK6, PIGR, SERPINB4, WTAP, SLC16A1, COL1A2, HLA-DRA, STXBP2, GPRC5A, TCF21, C3, FKBP1A, RDH10, RGS5, FDFT1, HLA-DRB5, PLN, FHL1, EID1, HP, TMEM158, PLIN2, CRISPLD2, FGGY, CCN1, PTPRF, PHLDA1, FABP4, MT-ND6, POSTN, KLHL23, ADAMTS9, TMEM97, TPPP3, PDLIM4, CPA4, LAMP2, IFI27, SLC1A5, CAVIN1, ATP5MC3, LIMCH1, UPK3B, IFI27L2, CRIP1, TMSB4X, IRAG1, CD34, HIF1A, CMTM3, HMGN1, PGC, SULF1, FOXO3, RGCC, CRABP2, FBLN1, PDLIM5, HEG1, EPCAM, PLA2G2A, SPINT2, QSOX1, COL5A1, MGST1, HLA-DMA, MGP, RPL14, AOC3, SOD3, IRS2, BTG2, TMSB10, SEC61G, CCDC80, SERPING1, SFRP4, HCFC1R1, CHN1, SPP1, CHI3L1, SLC34A2, MEST, HSPB1, SFRP2, PIM1, ABCA3, UPK1B, THBS1, CHRDL1, MICOS13, PTPRG, SELENOP, RASL12, CALB2, LAMP3, GPX3, TFPI, ATP2A2, AQP3, ADAMTS1, CXCL17, MFGE8, FOSL2, MT-CO1, NKD2, SH3D19, AK4, RAB7B, ARSI, CAV1, CSF3R, FILIP1L, SH3BGRL, TGFBR3, ECM1, C7, DKK3, VCAM1, WT1, UGDH, SPEG, PRG4, ASAH1, CLDN7, GUCY1A1, NOTCH3, DUSP4, FBP1, TMEM125, ZNF106, CD99, RHOB, SRSF2, CCL2, EBP, ASPN, CFB, ZNF385B, GRINA, CES1, ANGPT1, MUC1, RCAN2, PDE5A, C1QA, DES, FOXO1, S100A10, NID1, GBP3, PFN2, SDR16C5, AOX1, TMEM98, GBP1, DRAP1, NUDT4, MT1X, HOPX, CCN5, TUBA1A, CLIC4, RAN, IGFBP5, ADIRF, TINAGL1, WDR1, DCXR, PROCR, CXCL3, SFTPA1, LAMB1, NPNT, EGR1, CADM3, ACTB, AKAP9, CRIP2, SLC25A5, ADH1B, ACTN1, SLC20A1, EHD2, S100A2, MME, MYL9, PGAM1, HSPA1A, DYNLL1, PDK4, SAMHD1, COL8A1, SUMF2, CREG1, C12orf75, ALDH1A2, SFTPD, SPARC, TNFRSF1A, AQP1, TNFSF14, LAMA2, RPS6KA2, NFKB1, LXN, TTN, CDC42, GDF15, WIF1, TMEM176B, UAP1, HEXB, SCD, SLC2A1, HLA-DQB1, IGSF10, TSHZ2, CXCL12, ITM2C, PPP1R14A
